Paper: PMC12078890
Gene lists read by software from the paper's tables and supplementary files (Rummagene). Names were converted to human gene symbols, whatever the organism studied; row order is not kept.

Column: BJH-206-1355-s002.xlsx-Supplementary_Table_2-Unnamed_4
Genes (19): SPG11, CEBPE, NKAIN4, EP300, PAX5, ZC3HAV1, MEF2D, HIC1, CEBPB, CDKN2A, DUX4, ETV6, IGH, CEBPA, TFG, ZEB2, ACIN1, TCF3, P2RY8

Column: BJH-206-1355-s002.xlsx-Supplementary_Table_2-Unnamed_7
Genes (27): ABL1, SPIDR, KRT78, BCL2L14, RUNX1, ZNF384, CRLF2, PBX1, IL1RAPL1, CXCR4, ADGRG7, NUTM1, NOL4L, CSF1R, PAN3, PNPLA7, PML, DUX4, ABL2, IGH, BCL9, TRA, IGK, ETV6, ZCCHC7, FOXP1, PATL2
